Paper: PMC3400731
Gene lists read by software from the paper's tables and supplementary files (Rummagene). Names were converted to human gene symbols, whatever the organism studied; row order is not kept.

Column: ejhg201217a.nxml--Gene1
Caption: a replication in one or more cohorts at the SNP level (ie, −log10 Pint>1.30; **Table 4**)  Replicated interactions involving either the BMI loci or two shared epistatic genes across cohortsaPRKD1bNELL1GPC6DSCAMPLIN4(−)FTObCDH13
Genes (5): CNTNAP2, PTPRD, ATP1A4, MEGF11, NAALADL2

Column: ejhg201217a.nxml--Gene2
Genes (5): PLIN4, NELL1, CDH13, DSCAM, GPC6

Column: ejhg201217x1.xls-Table_S1-Unnamed_1
Caption: Click here for additional data file
Genes (31): TMEM18, LINGO2, TNNI3K, LRP1B, FTO, GPRC5B, SLC39A8, NEGR1, MTCH2, GNPDA2, KCTD15, PRKD1, MTIF3, DNAJC27, MAP2K5, TMEM160, ETV5, CADM2, SEC16B, TFAP2B, SH2B1, MC4R, FAIM2, PTBP2, FANCL, NRXN3, ZNF608, BDNF, QPCTL, NUDT3, RPL27A

Column: ejhg201217x1.xls-Table_S3-Table_S3_Shared_epistatic_genes_in_the_commonly_enriched_GO_terms_across_the_four_study_cohorts
Caption: Click here for additional data file
Genes (19): DCC, PTPRD, NAALADL2, NELL1, CNTNAP2, PTPRT, CSMD1, CDH13, SGCZ, SORCS2, CNTN4, PTPRG, OPCML, NTM, GALNT18, DPP6, TENM4, GPC6, DSCAM

Column: ejhg201217x1.xls-Table_S4-Unnamed_2
Caption: Click here for additional data file
Genes (11): CSMD1, CNTN4, TENM4, PTPRG, NTM, SORCS2, NELL1, PTPRD, OPCML, NAALADL2, CNTNAP2

Column: ejhg201217x1.xls-Table_S4-Unnamed_5
Caption: Click here for additional data file
Genes (15): NELL1, DCC, PTPRT, GPC6, CDH13, PTPRD, GALNT18, SGCZ, CNTNAP2, NAALADL2, OPCML, NTM, DSCAM, TENM4, CSMD1
